Paper: PMC3114786
Gene lists read by software from the paper's tables and supplementary files (Rummagene). Names were converted to human gene symbols, whatever the organism studied; row order is not kept.

Column: 1476-4598-10-48.nxml--Gene
Caption: as complementary test for early detection of NPC, the frequency of promoter methylation of **1**  The frequency of gene promoter methylation of 10 tumor suppressor genes in NPC, high risk and normal subjectsCHFRRIZ1WIF1p16RASSF2ARASSF1ADAPK1DLC1CDH13CADM1
Genes (8): CADM1 CDH13 CHFR DAPK1 DLC1 PRDM2 RASSF1 WIF1
